Paper: PMC3522052
Source: Rummagene, which extracts columns of genes from supplementary tables. Genes are given as human symbols even where the study used another organism, and not in the table's order.

Column: 1471-2172-13-43.pdf-1-Unnamed_14; 1471-2172-13-43.nxml--Unnamed_4
Caption: The binding capacity of Art v **1**  Binding of Art v 1-peptides and mono-substituted peptides of Art v 125-36to HLA-DRB1*01:01 and HLA-DRB1*04:01p1p2p3p4p5p6p7p8p9
Genes (4): EXOSC10 EXOSC8 EXOSC9 EXOSC2
